Source: Rummagene, which extracts columns of genes from supplementary tables. Genes are given as human symbols even where the study used another organism, and not in the table's order.

Genes (21): RABGGTB, PISD, RABGGTA, SRD5A3, CDIPT, FADS2, FDPS, GPAT3, PDSS1, PIGA, MVK, ICMT, HMGCR, UGCG, FNTB, AGPAT1, ZMPSTE24, CERS1, FASN, FNTA, PTDSS1
Column: JCB_202402035_TableS2.xlsx-Sheet1-Unnamed_3

Paper: PMC11248228
